Paper: PMC7111377
Source: Rummagene, which extracts columns of genes from supplementary tables. Genes are given as human symbols even where the study used another organism, and not in the table's order.

Column: bjp-39-03-195.nxml--Unnamed_0
Caption: (Figure 1A) and TNF-α (Figure 1B) in children with ASD as compared to HC (**Table 2**)  Associations between immune markers and autism spectrum disorderS100BTNF-αIFN-γIL-1βIL-4IL-6IL-10IL-17A
Genes (5): IL10 IL17A IL4 IL6 S100B
